Gene lists read by software from the paper's tables and supplementary files (Rummagene). Names were converted to human gene symbols, whatever the organism studied; row order is not kept.

Genes (7): CDK12 ERBB2 FANCM RICTOR SMARCA4 TP53 YES1
Column: medi-104-e45747.nxml-Table_1-Gene

Paper: PMC12582801
